Paper: PMC8107819
Source: Rummagene, which extracts columns of genes from supplementary tables. Genes are given as human symbols even where the study used another organism, and not in the table's order.

Column: DataSheet1.docx-1-Sample_No
Caption: Click here for additional data file
Genes (10): C12orf57, C4A, C2, C6, C5, PLAC8, C7, SUPT20H, C3, C9
